Paper: PMC9573966
Gene lists read by software from the paper's tables and supplementary files (Rummagene). Names were converted to human gene symbols, whatever the organism studied; row order is not kept.

Column: Table1.docx-0-Proteins
Caption: Click here for additional data file
Genes (40): ACOT7, ANKHD1, ANXA1, APBA1, CAVIN3, CFAP36, DAB1, DR1, DTNBP1, EPS8L1, EXOSC5, FGF13, GET3, GLIPR2, HCLS1, HNRNPC, IL1A, LASP1, NASP, NCF1, NOL3, PAGE5, PCDHGA10, PDPN, PIGP, PLEK, PPM1K, PTRH2, RIOK1, RTN4, TCEAL6, TENT5B, TFAP2E, TRMT2A, TXNDC12, VCY, WDR54, WDR83, WSCD2, ZNF667

Column: fphys-13-1010069.nxml--Unnamed_0
Caption: **Table 3**  Comparison of the positive rates of IBS-associated autoantigens among IBS subgroups and HCs0.001*ANXA1APBA1FAM46BELAVL4EXOSC5WDR83DAB1SNRPAPRKCDBP0.003*PIGPGPBP1_fragHCLS1
Genes (13): ANXA1, APBA1, DAB1, ELAVL3, ELAVL4, EXOSC5, PCDHGA10, PPM1K, SNRPA, TENT5B, TRMT2A, WDR83, ZNF667

Column: fphys-13-1010069.nxml--Unnamed_4
Caption: **Table 3**  Comparison of the positive rates of IBS-associated autoantigens among IBS subgroups and HCs0.001*ANXA1APBA1FAM46BELAVL4EXOSC5WDR83DAB1SNRPAPRKCDBP0.003*PIGPGPBP1_fragHCLS1
Genes (11): ANXA1, APBA1, CAVIN3, DAB1, ELAVL4, EXOSC5, HCLS1, PIGP, SNRPA, TENT5B, WDR83
